Paper: PMC11541553
Source: Rummagene, which extracts columns of genes from supplementary tables. Genes are given as human symbols even where the study used another organism, and not in the table's order.

Column: 12276_2024_1321_MOESM1_ESM.pdf-6-Species
Genes (17): ITGB3, GAPDH, GATA4, GDF5, CACNA1C, ITGAV, JPH2, KCNH2, ITGA6, CAV3, ITGA7, ITGB1, CPT1B, DES, CD36, BMP2, ITGA5

Column: 12276_2024_1321_MOESM1_ESM.pdf-7-Unnamed_0
Genes (25): TGFB2, VCL, MYOCD, TBX18, MYL2, PPARA, MYH6, SIRT1, TBX5, TNNT2, RYR2, PPARGC1A, TGFBR2, MYL7, TGFB1, TLN2, MEF2C, MESP1, TGFBR1, TLN1, MYH7, ROCK1, ROCK2, TFAM, TNNI3

Column: 12276_2024_1321_MOESM1_ESM.pdf-8-Unnamed_0
Genes (20): TCEAL1, COL1A1, JAK2, GSK3B, CPT1B, CAV3, JPH2, TNNT2, TNNI3, STAT3, GAPDH, SMAD3, PPARGC1A, TFAM, FN1, SMAD1, MYL2, MYL7, SMAD5, SMAD2
